Paper: PMC7247419
Source: Rummagene, which extracts columns of genes from supplementary tables. Genes are given as human symbols even where the study used another organism, and not in the table's order.

Column: medscimonit-26-e923559.nxml--Gene_symbol
Caption: Prognostic value of the target genes in CRC patients of the TCGA cohortHRZNF133ZKSCAN2ZDHHC11WSB2WDR86VDAC1USH1GTRIM25TREX2TRABD2BTMEM81TMEM165TMCC2TINAGTGM6TCF7L1TCEAL5TCAIMSUSD5STK32CSRPXSOX7SOWAHASNCBSLITRK2SLC6A17SLC38A8SLC28A2SLC20A2SLC16A8SIX2SIN3BSHQ1SH3GL3SH3D19SGK2SEZ6L2SEMA6CSCN3BSBK2SACSS100PRUBCNLRTN4RL2RTL5RORCRNF43RBP7RBM3RBM17QRICH2PTH1RPRRT4PRRT1PRELID2PPP2CBPPFIA4PPARGC1APOFUT2PMM2PMCHPLS1PLPP2PLEKHG4BPIP5K1CPDZD4PDE1BPDCD6IPPCDHB8PAGE1OVOL3OR2B6OAZ2NXPE3NPTXRNPR2NPR1NLGN1NHLRC4NGFRNGFNFATC1NECAB2NCKAP5LNAT1NACADMYBMMAAMLLT11MKRN2OSMETTL9MC1RMAPKAPK5MAPK12MAGEF1MAGEA1LRP2LINGO1LEPKCNIP3ITIH6ITGA5IRX6IQSEC3INHBBHTR2CHRASLS5HPDHPCAL4HOXC6HOXC13HEYLHEY1HEXBHDAC7GSPT1GRIK5GRID1GPRC5BGPRASP1GPR156GLYATL1GDF15GAREM2GALNT15FZD4FSTL3FOXL2NBFOXL2FOXJ2FOXD4FOXC1FNDC5FLT3LGFESFAM117AFAM110DFADS1FABP4EXTL1ETS2ERMAPERICH3EREGEPS8EPOEPHB2EMC3EIF2S3BEFHD1EBF4DRD4DOCK3DMPKDLG4DHX15DCTN1CYP4F12CTNNA1CTF1CT45A1CRY2CRISPLD2CORO6CNTNAP1CNPY1CLSTN3CLRN3CILPCIDEACHDHCHD5CHD3CERS1CELF4CEACAM6CDS1CDHR2CDH17CDC25CCCRL2CCNA2CAVIN1CATSPERGCARNS1CADPSC7C4orf50C1QL4C19orf81C16orf96BST2BHMG1AXIN2ATP6V1B1ATP2A1ASPGARV1ARHGEF17APELAAPC2AOC2ANKS4BANKRD22ANAPC5AIF1LAGMATAGFG1ADARB1ADAM9ADAM11ACOT11AC129492.1AC009336.2CD1ASTARD9DAPK1DSG4TMEM88FAM151BSYCE2JPH3JDP2ZDHHC3CCL24ALDOBRIMKLBC10orf55F2RL2ANXA3ALPP
Genes (229): SUSD5, RTN4RL2, NECAB2, EPHB2, MMAA, CHDH, RIMKLB, CT45A1, ETS2, CLSTN3, EFHD1, ATP2A1, TREX2, EXTL1, AGFG1, FSTL3, TMEM88, FLT3LG, SLITRK2, SIX2, LINGO1, ZKSCAN2, AGMAT, MEIOSIN, PDCD6IP, PLPP2, HEXB, TCAIM, ERMAP, RBM17, FZD4, ASPG, GPRC5B, CNPY1, RBP7, ARHGEF17, NFATC1, F2RL2, CADPS, ADAM9, EIF2S3B, SLC6A17, NPR1, LEP, HEY1, GDF15, FES, EPO, PTH1R, IRX6, RORC, CAVIN1, WDR86, HPD, FAM117A, NCKAP5L, PMM2, CTNNA1, ZDHHC11, STK32C, SNCB, HDAC7, FABP4, MAGEF1, TMCC2, RUBCNL, TINAG, NAT1, ZDHHC3, CRY2, SOX7, SRPX, NHLRC4, PRRT1, CRISPLD2, PRELID2, CERS1, TCF7L1, CDC25C, FADS1, ACOT11, CCNA2, JDP2, MAGEA1, SH3GL3, CDHR2, INHBB, CELF4, GPRASP1, FOXJ2, MLLT11, RNF43, ITIH6, ANKRD22, NLGN1, TGM6, SIN3B, SLC20A2, PCDHB8, EBF4, TMEM81, ERICH3, SYCE2, IQSEC3, ADARB1, HOXC13, NPR2, SH3D19, MC1R, ADAM11, EMC3, SLC38A8, METTL9, NGFR, FOXL2, ITGA5, CIDEA, MKRN2OS, SHQ1, ZNF133, MAPK12, MAPKAPK5, CCRL2, RBM3, FNDC5, SACS, POFUT2, C1QL4, TCEAL5, CILP, APELA, CNTNAP1, PDZD4, DMPK, ALPP, NPTXR, CEACAM6, SLC16A8, ATP6V1B1, DHX15, CDH17, ANAPC5, C7, ARV1, CD1A, PDE1B, NXPE3, OVOL3, STARD9, GPR156, C16orf96, SCN3B, SEZ6L2, CARNS1, PLAAT5, JPH3, CHD3, CLRN3, TRIM25, CHD5, C19orf81, PPP2CB, ANXA3, PLEKHG4B, FAM151B, PLS1, DOCK3, PPARGC1A, DCTN1, HPCAL4, CDS1, CTF1, PRRT4, HOXC6, FOXD4, PMCH, DRD4, ANKS4B, HR, PIP5K1C, GAREM2, TRABD2B, SLC28A2, KCNIP3, AOC2, SEMA6C, FAM110D, TMEM165, GALNT15, CORO6, FOXC1, GRIK5, HTR2C, BST2, FOXL2NB, QRICH2, C4orf50, SGK2, EREG, NGF, VDAC1, CCL24, DLG4, GSPT1, WSB2, AXIN2, MYB, SOWAHA, DAPK1, GRID1, LRP2, CATSPERG, OAZ2, USH1G, OR2B6, NACAD, APC2, CYP4F12, EPS8, PAGE1, S100P, ALDOB, HEYL, RTL5, SBK2, GLYATL1, PPFIA4, DSG4, AIF1L
